Paper: PMC11004360
Source: Rummagene, which extracts columns of genes from supplementary tables. Genes are given as human symbols even where the study used another organism, and not in the table's order.

Column: Table_1.docx-1-Table_S2_Details_in_primary_antibodies_in_immunohistochemical_staining
Genes (6): CD4, BCL6, MME, CR2, CXCL13, TNFRSF8
